Source: Rummagene, which extracts columns of genes from supplementary tables. Genes are given as human symbols even where the study used another organism, and not in the table's order.

Genes (21): ABI3BP, APIP, BCOR, DGKG, ENO1, FANCA, HERC2, KCNH5, KCNS2, KDM4B, LRCH1, NINL, OR5T3, OR6Y1, PCDHGA5, PLXNA4, PNMA8A, PSMB3, RPL11, STAG2, TGOLN2
Column: NIHMS811204-supplement-1.docx-0-Gene
Caption: in DNA repair, as well as a missense mutation of MLL2 (P187S) (Fig. 1, **Supplementary Table 1**)

Paper: PMC5214977
